Paper: PMC7252516
Source: Rummagene, which extracts columns of genes from supplementary tables. Genes are given as human symbols even where the study used another organism, and not in the table's order.

Column: v1.xml-Table_1-Unnamed_5
Genes (5): TP53, NFE2L2, HIF1A, NFKB1, ATF6
